Paper: PMC11004982
Source: Rummagene, which extracts columns of genes from supplementary tables. Genes are given as human symbols even where the study used another organism, and not in the table's order.

Column: mmc1.docx-0-Gene
Genes (15): DNMT3A EZH2 FLT3 JAK2 KRAS NPM1 PHF6 PPM1D PTPN11 RAD21 SETBP1 SRSF2 STAG2 TET2 TP53
